Gene lists read by software from the paper's tables and supplementary files (Rummagene). Names were converted to human gene symbols, whatever the organism studied; row order is not kept.

Genes (15): CCDC125, AFP, NOTCH2, ACTB, GLI2, HNF1B, SOX9, PTCH1, CFTR, AQP1, JAG1, EPCAM, HES1, KRT19, GLI1
Column: mmc3.docx-0-Genes

Paper: PMC12686720
